Gene lists read by software from the paper's tables and supplementary files (Rummagene). Names were converted to human gene symbols, whatever the organism studied; row order is not kept.

Genes (22): EIF4G1, KIAA1671, CAPRIN1, NFE2L1, KLF9, CBL, SQSTM1, AMOTL2, CDCA2, RNF115, AXIN1, TPTE2, PIP5K1C, USP10, PEX5, BCAR1, TP53, SH3BP2, MXI1, EIF4EBP1, PAIP1, ATXN2
Column: PRO-34-e70174-s003.xlsx-S1_A_DMS-BM_design-hit_gene_name

Genes (17): DYRK1B, QRICH1, AXIN1, NOTCH4, PRSS57, ICA1L, NCOA2, NEURL4, NYNRIN, NEK9, MBOAT1, PRDM14, SHROOM2, SH2D3C, DLG3, TET3, AZIN2
Column: PRO-34-e70174-s003.xlsx-S1_B_DMS-CoV_design-hit_gene_name

Genes (11): EIF4E, TNKS, TLN1, G3BP1, KEAP1, YES1, PEX14, SIN3A, PABPC1, PPP2R5A, MDM2
Column: PRO-34-e70174-s005.xlsx-S2_A_DMS-BM-gene_name

Genes (5): EZR, AP2M1, USP7, G3BP1, ABL2
Column: PRO-34-e70174-s005.xlsx-S2_B_DMS-CoV-gene_name

Genes (34): KIAA1671, SH3BP2, TP53, RNF115, CBL, CDCA2, EIF4EBP1, PRDM14, AZIN2, EIF4G1, AXIN1, KLF9, PIP5K1C, PRSS57, PEX5, PAIP1, AMOTL2, MXI1, BCAR1, CAPRIN1, DYRK1B, SH2D3C, NYNRIN, NCOA2, ICA1L, TET3, SQSTM1, ATXN2, NEK9, USP10, MBOAT1, TPTE2, NFE2L1, NOTCH4
Column: PRO-34-e70174-s007.xlsx-ProP-PD_selection_data-hit_gene_name

Paper: PMC12102759
